Gene lists read by software from the paper's tables and supplementary files (Rummagene). Names were converted to human gene symbols, whatever the organism studied; row order is not kept.

Genes (6): PRAMEF5, SHANK3, PRDM12, ATXN3, MUC20, PCNT
Column: 12891_2021_4503_MOESM1_ESM.docx-0-Gene
Caption: Whole genome sequencing of the affected individual IV:**1**  Additional file 1

Paper: PMC8293541
